Source: Rummagene, which extracts columns of genes from supplementary tables. Genes are given as human symbols even where the study used another organism, and not in the table's order.

Genes (72): FOXP4, MAZ, MYOD1, EZH2, MAX, THRA, FOS, BRCA1, HOXB8, EGR1, MYOG, TGIF1, FOXN3, RAD21, NELFE, MYCN, KLF12, MEF2C, EBF1, BCLAF1, MEF2D, MYF6, TFDP1, TCF3, MEIS1, ATF3, TCF4, CREB3L2, HOXA5, E2F8, NFE2L1, SOX8, STAT1, HOXA7, TCF12, REST, KDM5B, USF2, FOXO3, CUX1, NRF1, CTCF, MAFF, HOXA1, ZMIZ1, ZNF326, MEF2A, RARG, HOXB9, E2F1, FOXO1, E2F3, TEAD4, YY1, TAF7, SMARCA4, NFATC4, XBP1, HOXC9, SREBF2, SOX6, LEF1, UNCX, VEZF1, FOSB, TEAD1, MYC, FOXP1, MYBL2, PRRX2, E2F2, HDAC2
Column: 12915_2023_1519_MOESM12_ESM.csv--Supplementary_Table_S11; 12915_2023_1519_MOESM11_ESM.tsv--TF
Caption: MEIS1 regulon activity in Pax3+ progenitors; RAD21, EZH2, and CTCF activity in myogenic progenitors; TCF**12**  Additional file 12: Supplementary Table S11. Scaled and binarized regulon activities in each cell type inferred by SCENIC. Related to Figure 5

Genes (1497): DIAPH3, RAB5C, NECTIN1, NFIA, H2AC12, ADAMTS5, HOXC9, RPL23A, MYL12A, CDK9, NASP, RARA, ATP6V1F, POLD1, ZBTB18, MAGED1, CDK4, ARHGAP42, SMPX, CD81, SUV39H2, GPSM2, PRKAR1A, SPC25, QPRT, KIF18B, GPRC5C, PBRM1, MYBPH, SKAP2, CLCN5, MTSS2, MEF2A, MCM5, LARS1, RAD21, LFNG, UCHL1, CIBAR1, ILK, FRMD4A, RHOB, TK1, USP1, RALGPS2, RTN4, SLIT2, RPA1, LRRC10B, RHEB, CDKN3, HBZ, NSD2, ARHGDIA, CDC42EP3, UBC, LMNB2, NEFL, OLFML2A, DAAM1, RFTN2, NDUFB9, MT-CO1, CCP110, E2F2, SMOX, CIP2A, MATN2, COL9A1, ORC6, PDGFC, RFC1, STOM, ZNF827, SLF1, CIT, TAF5, ALCAM, PAM, KPNA2, SIX2, TKT, TSTD1, TXNDC17, HMGCR, ARAF, ARF5, JAM3, SCP2, RSL24D1, FNDC5, SERTAD4, PCSK1N, AGRN, PLAT, CITED1, PSME1, SEPTIN7, ACAP3, TMPO, TNK2, CENPA, PRXL2B, FH, DUSP4, GMNN, COX17, LSM4, REEP4, VPS28, SLC8A3, EXO1, ID3, PCOLCE, KAT6B, MYMK, GINS4, DTYMK, CISD2, SLC25A1, MKX, EZH2, CNIH4, LHFPL6, ARHGEF2, GPC3, PPIG, SLC38A10, MAP1A, H2AZ2, RFC5, POLD2, UBE2B, HSP90AA1, PTP4A2, EPN1, STAG1, CCDC167, IFNAR1, LGALS1, EYA2, SLC25A6, SMYD1, DYRK2, NECTIN3, MAMDC4, SKA3, GREM1, POLQ, MORC3, GADD45G, RFC4, IGFBP7, DMRT2, MAP1B, MCM2, EIF3H, MACROD1, LSR, PTPN13, COL5A2, S100A10, CUX1, SUZ12, MIS18BP1, TSPO, TAGLN3, AKIRIN2, HMGN2, LIMCH1, RAB9B, BIN1, NDN, NEURL1, POC1A, MICALL2, BIRC3, WWTR1, VASP, GIT2, SIVA1, TAF7, CCDC181, NCAPH2, PCM1, NME2, DDAH2, PCP4, TIPIN, YPEL5, SLC25A3, IFT46, ITGB5, CDC40, CITED2, CCNG1, FASN, KIF2C, ATP6V1E1, PDGFD, H1-4, RASSF4, POLD3, MDFI, KLF6, SRSF7, RRAGD, SLC15A2, RPL34, NDC80, CALM1, SLC25A5, ZNF106, ANKRD6, CYC1, HJV, PACSIN3, PPA1, PSAP, EEF2K, CLTA, HMGB2, KLF2, SAP18, TMED4, MYBL2, PAX7, ZFP36L1, GJC1, MAP7D1, NMRAL1, PCNA, ARID5B, NUCLEOLIN, SYTL2, CTHRC1, TOP2A, AAAS, ITM2B, SPATA24, NDUFA13, TMEM160, KARS1, CHRNA1, TBCA, RNPS1, MYL4, EZR, PLEKHG3, MYL2, AP2S1, FGFR4, DIPK1B, RASSF2, NKAIN4, SMC3, QKI, RRAD, TIMP1, ARL6IP5, ADGRE5, TOE1, DST, ZEB2, NPM1, PTPRS, NUF2, TLE5, ITGA6, HSPB3, THRA, REEP1, JSRP1, PRDX2, HNRNPA2B1, DCPS, SLC16A1, SF3B3, SPSB4, FST, ADGRA3, TICRR, SKP2, HAUS6, CGGBP1, NT5C, DUT, SMIM7, CKS2, SASS6, SMARCA4, DSC2, AKR1B1, DCTPP1, WDR18, PPP1R14B, MDM4, SPDL1, PRIM2, CSRP2, HAUS5, DGKZ, EIF3I, RPS11, EIF3E, PBX1, TUBA1B, CDK14, CSRP3, FN1, SCAND1, OBI1, DNAJB1, FKBP3, SKA2, POP7, EBF3, UACA, MBNL3, SPARC, DES, KPNB1, FMOD, STK26, ATF3, NFIB, IGSF3, TONSL, PSMB7, ERBB3, HACD2, FLAD1, LRIG3, PTX3, SMARCD2, CALD1, PLPPR3, H1-0, KIF15, SLIT1, PHGDH, DCAKD, BCL7C, ANKRD50, HNRNPDL, SPCS1, GYS1, DNLZ, SH3BGRL3, CCN2, MCM7, PPP1R18, C11orf98, GAPDH, CDH2, USO1, ALYREF, ROBO1, EMILIN1, POLR2F, B3GALNT2, FABP5, DDR1, NAP1L1, SLC25A39, PAWR, NREP, TNNT2, WDR44, KIF18A, FBN3, ZNF703, SPRY1, SAE1, CHD9, KHSRP, LMNA, NHERF1, SMDT1, HOXA3, GLIPR2, PGRMC1, ANKRD13A, CDK1, GREB1L, MED30, NDUFS6, SNRPG, ARID3A, EIF4A2, RPA3, PSMC3, SLC33A2, INCENP, PCDHGA4, ACTC1, SMIM1, SMARCC1, RHNO1, SERPINH1, ABLIM3, HSPD1, NID2, GCK, TMEM182, EDNRA, MMP2, CACNB1, CYB5A, UHRF1, AHCY, CCN1, SMS, CADM1, CLIP3, LPGAT1, CST3, NFRKB, LSM3, MPPED2, SPART, SMARCD3, VRK1, SPG21, TRMT112, SGO1, PSIP1, NCALD, SHMT1, NTAN1, HOXA1, MYOT, TNNT1, FKBP7, DHRS3, TLNRD1, VEGFD, NIN, PIMREG, CEP78, C12orf57, STIL, PFN1, TCAP, FOXN3, SASH1, CD151, TRIM54, NOTCH3, EYA1, BAMBI, CNBP, CTSV, MYOM1, PFN2, IL17B, PCGF3, YBX1, ACTN2, SPTBN1, TOPBP1, SUN2, PHF5A, FLNC, TMEM52, SERPINF1, RSL1D1, TRAIP, PTPMT1, HOXA5, TM2D2, SUPT16H, RAMP1, CPE, ZFAND5, VGLL2, ALDH3A2, PELI3, ZFP36L2, JADE1, RHBDD2, PRTG, PAICS, SNRPB, G2E3, PDGFA, TMEM129, SEPTIN9, TMEM123, DAG1, CDKN1C, MRPS15, TMEM98, RPA2, PALMD, HMGCS1, MAZ, CSDC2, TNNI2, LEF1, SIX1, OBSL1, EGFL8, FAM110A, PTMA, LAPTM4B, MRE11, ANLN, TCF7L2, SSR2, DYNC1I2, RSU1, COX5B, ST6GAL2, AKR1A1, KMT5A, SCD, RYBP, MRPL20, PDLIM3, MRPL40, SQLE, TEX14, CCDC28B, P3H1, CENPF, VGLL3, PLK4, DKC1, KIF11, ATP2A2, TPR, HP1BP3, KPNA3, HELLS, PCLAF, CCNE2, MACROH2A2, MAGOHB, H2AZ1, IL13RA1, LRRN3, TRIM55, SLC1A5, ODC1, GSN, PFKL, ARG2, MCM3, AURKB, ATF7IP, SLC22A17, NUDC, HLTF, CCND3, RNF217, SPCS3, MACROH2A1, OLFML2B, CLSPN, COL6A1, ID2, MRPS25, CDKN1A, TRIO, BCL11A, MIF, IVD, DCTN3, FSTL1, OXA1L, MYH8, FAAP24, NR2F1, OLFML3, CLU, CFAP68, ACVR2A, RPS17, SSX2IP, CIAO2B, CDCA3, ACOT7, APP, CDC42EP1, CXXC5, CTRC, LARP1B, STUM, TUT4, DDRGK1, MYF5, ZYX, NCAPG2, OLFM2, TFDP2, HAUS1, MLLT3, CCSAP, CXCL14, TNNC1, FABP3, SLC25A29, GPC1, SLC16A3, SKIL, AOPEP, SEPTIN11, RGMA, LAPTM4A, NOP56, SHCBP1, NOLC1, ENOPH1, SLIT3, RFC2, THBS1, GLI3, IDI1, TERF2IP, C18orf54, CYBA, VARS1, THYN1, MAFF, ANKRD12, ATAD5, EPB41L2, PHLPP1, NSG1, SUPT4H1, RXRG, RBMX, CAP2, PTBP2, ABTB3, NR2F2, PKMYT1, WFIKKN1, BLM, APOE, MICAL2, CA14, RCC2, DUS1L, RACGAP1, TSC22D4, HES6, UNC119, PGLS, ARHGEF39, SFRP2, SGO2, TMEM109, TMEM176A, FRMD3, PLXNA1, FGF13, TEAD4, JPT1, PRC1, PREPL, PDLIM4, CPM, NES, MICOS13, SIGMAR1, FANCD2, PDCD5, UBE2S, CLIP2, ARID3B, EGFL7, NPNT, MEOX1, RAC3, MACIR, SGCA, CACNA2D1, LSM2, MAP2K6, FXR1, BAZ1A, PRR11, KDM5B, HSP90B1, DTWD1, SRL, PHLDA2, HOXC4, CHD3, GOLGB1, HSPA8, EHMT2, UBALD1, RIOK3, NRP2, CDCA8, KREMEN2, GPX1, SRP19, WDR83OS, TMEM88, PCDH7, AGL, HES1, TGFBI, NUP35, DSG2, PLK1, AIF1L, MAP1LC3B, PRMT1, VSTM4, LIMA1, NTN1, KIF23, CDK2, ACTA2, H1-3, GLUL, MT-ND1, PBK, ATP2A1, AKAP7, DIPK2A, KLHL40, PAFAH1B3, ACAT1, GHR, DEAF1, ADAM12, MTFR1L, N4BP3, SNTB2, VPS25, ATXN10, NDE1, GNAL, PIP4K2A, SYNE2, SAT1, RFC3, PPM1L, ID1, NDUFS4, TRA2B, BBX, DTL, SYNE3, TSPAN3, ATOH8, CNN2, ZFHX4, EFEMP2, DACH1, YAP1, PTBP1, SMC1A, KIF5C, VIM, CCNF, LBR, TPM3, PPFIA3, SEPTIN10, TCEA2, RAD51, SYNPO2L, NEB, KIF20A, ZNF32, CDC42EP5, MEF2D, HBE1, CHAF1A, PSMC3IP, CENPE, ARMCX6, SPC24, CRIP2, SNRNP25, FLRT2, CENPH, UBE2C, RDH10, ATP5ME, PSEN2, GEN1, BRD7, UBALD2, PAPSS1, SEC62, PGAP1, ALPK2, NEK2, PRR32, SVIL, CYCS, DAZAP1, JAG1, SMC6, MRPL11, ZWILCH, PA2G4, COX7A2L, PGM5, UBE2T, ASPDH, TCF12, ATAD2, TNRC6B, FNDC3A, SOX8, ACTG1, MYC, TMEM106C, PRDX4, PAK3, TUBB2B, ZNF367, ATP8A1, CDK2AP1, MYH3, SS18L2, RPL38, SEMA6A, PTGES3L, ARHGAP1, CUEDC1, NDUFA10, CTSC, GJA1, MAPRE2, PARM1, PTPRF, KNOP1, ARMH4, NR6A1, CENPM, XPO5, STAG2, BGN, PEG10, RNASEH2C, FOXP1, COL26A1, YY1, MELK, PTN, MT-ND6, CNDP2, TNNI1, RBFOX2, LAMA4, SPARCL1, NET1, PSMG4, PRDX6, FLOT1, ZFAND3, BNIP3, RANBP1, EN1, PLVAP, BRCA1, CDCA4, PTPN18, NKD1, RAD51AP1, TRIM8, TES, INKA2, VCL, SLC20A1, FRMD4B, KIF4A, KIF20B, DTNA, SERINC2, HSPB1, SH3BGR, ARMCX2, ITPR2, OTUB1, DLGAP5, PDE4DIP, ARHGEF3, DEPP1, MEST, ADAMTS20, HDGFL3, SKA1, PDGFRA, E2F3, HMGXB4, STRBP, ENO3, IDH2, NAMPT, MGP, LYAR, TRIM28, ACSL3, UQCRQ, HOXA7, RAB34, ACTB, S100A11, CTSB, GOLM1, CDC25B, H2AC20, PRKAR1B, FAH, GPX4, NEK6, FOXO1, QSER1, CISD3, LRRN1, TERF1, HOMER2, PPP1R1A, HOXB9, HOOK2, FANCI, MGME1, TMEM47, SFRP1, ZNF428, NDFIP1, DCN, EGR1, MIB1, PRDM2, MDK, DDX39A, ABLIM1, TMSB10, ATP5IF1, CRYAB, GPR37, FBLN1, DYNLT3, MXI1, DRAP1, IGFBP5, HMMR, RPS27L, EAF2, PNRC1, MT-CO3, XIRP2, HNRNPUL1, PDZRN3, DACT2, ASPSCR1, ITM2C, ACER3, ATP1B1, LGMN, ACAT2, LRRC17, DLK2, AMOT, ATP2B1, FOS, KRT18, CENPC, SRBD1, PLTP, ANXA5, GPX8, PCBP1, BAZ2B, CALU, UNC45B, ENHO, CKAP5, FAM78A, KRT14, MND1, FBXW7, FANCM, UQCRC1, RNF11, ECT2, ADAMTS1, MARCKS, MSC, METRNL, KNTC1, FBL, AMOTL2, FKBP4, ARL4A, PMEPA1, NSA2, CD36, SERPING1, SRPK1, FZD9, PLOD1, ATF4, VCAN, CENPL, TPM4, SPATS2L, MAD2L1, BCKDK, SOX6, YIPF2, COX6A2, GXYLT2, STRA6, LMNB1, CYP7B1, STMN2, NT5DC2, SCG5, EEF1B2, MCM10, DNMT1, NUP93, ALDH18A1, PCDH18, PMM1, ANKMY2, PAX3, LSM6, CHRNB1, NUCKS1, IWS1, GAREM1, FBXL20, RRBP1, PITX1, ACADS, STMN1, CDC20, PHIP, MGMT, ALDH1A2, LZTS1, DBF4B, MYOD1, COLGALT1, YES1, GRB2, NDUFAF3, PCBP2, HRC, COPS3, PITX2, TCF19, SELENOP, ADCY3, HSD17B12, AGPAT5, COL1A2, MARVELD2, RNASEH2B, ENAH, WBP1, MRPL43, SHD, AURKAIP1, PPM1G, SEMA6B, HINT1, DSN1, HMGA1, COX7A2, CRYL1, RGMB, SREBF1, FHL3, REEP5, PRDX1, SMC2, TAGLN, CRMP1, IGFBP2, PARP1, AP1S2, MEIS2, AKAP9, PDS5B, WASF2, TUBA4A, CAPZB, DEK, BARD1, ATL2, MPDZ, CKB, TPI1, SOCS3, CENPT, SRSF10, CASP8AP2, DYNLT1, TSC22D1, PHF1, MEF2C, ESPL1, GPX7, URI1, MAX, NRK, LIG1, HIPK3, TCAF1, NCAPD2, SACK1D, KLHL41, HNRNPA3, MTURN, ZIC2, CENPN, DYRK1B, COX5A, LRRC59, CDC6, HNRNPD, BUB1, EML4, AKAP12, TST, BCLAF1, GCNT1, CAPG, RAD18, UQCR10, YPEL3, MFAP2, LMO2, CEP72, PERP, SORD, INPPL1, DNAJC9, HBQ1, RPS28, ZWINT, EYA4, CYB5R1, CCS, SAPCD2, RABGAP1L, NTF3, CCNB1, E2F1, NCOA1, ARHGAP9, TUBB4B, IL18, TRIP13, SSRP1, MAP1LC3A, LRRCC1, MYO10, SELENOF, APBB2, ST6GALNAC4, MUSK, SRGAP1, PRTFDC1, CCSER2, CBX5, STAC3, PGAM2, FOSB, SNRPA1, LIN28B, PLXNA2, RTN2, NUDT1, MPHOSPH9, ITGB1, PARPBP, MCM4, ALDH2, MYOZ2, CCND2, PNISR, PKIA, JAK1, HOMER1, MGST3, MTHFD1, HNRNPR, ATP2B4, ASF1B, CAMK2A, MYL11, HSPG2, COL25A1, TSHZ3, HMG20B, VASH2, CENPU, RCHY1, TOP2B, AGXT, BUB3, PSENEN, TUBB6, PLIN2, SYNPO2, PTPRU, COL18A1, PLS3, CYTL1, FUS, PARD3, ATP6AP2, CCDC8, GSTA4, LTA4H, TNNC2, SLC25A13, DNA2, HNRNPA0, TRIM44, MAPK8IP1, SCARB2, RFXANK, ZNF395, NCAPD3, WSB1, RSRC1, NTN5, LSM7, GYG1, SSB, KLF12, E2F8, FKBP5, ASPM, CSE1L, MFSD2A, MICAL1, FLNA, ATIC, SNRPF, SHF, TM7SF2, SRPK3, CCDC34, MYPN, BANF1, APOBEC2, CSDE1, RRM1, NSD3, APOA1, BIRC5, DRAXIN, EMP3, P3H4, AFAP1L1, NEDD1, DEPDC1, ZNF277, CCDC3, EPHX2, H2AJ, CBX2, COX8A, RBPMS, UBL5, KANK2, DBN1, PGAM1, WDHD1, SNRPD1, GCAT, WEE1, PARP2, DESI2, RTRAF, E2F5, PSMD2, LSAMP, PALLD, SPTAN1, FOLR2, ARF4, FILIP1, DDIT4, CYYR1, ISYNA1, CNN3, MXD3, KIFC1, C1orf198, COL3A1, ORC1, ATP1A1, RPS2, C1orf74, ENO1, HOXC8, INTS6L, NUDT5, HYLS1, MAD2L2, XRCC2, RBPJ, RNH1, SHISA2, LOXL2, LUM, PRRX1, TRAF4, MEOX2, PDLIM7, SOAT1, REC8, POLR2G, SERHL2, HDGF, ARL6IP1, OIP5, MYO18B, MYH7, MSH6, CDCA5, GNAI2, TMEM254, DUSP15, RDX, MEX3B, STPG4, NEDD4L, MDH1, NR2F6, NDUFA8, CEP128, NPC2, ITGA4, COL2A1, BBS7, MFGE8, CDH15, ARMH3, PTGR1, LRPAP1, FBXO5, TGFB2, ADD3, CCNB2, MYL9, ACTN1, LTBP4, GDI2, ZGRF1, ACHE, COL1A1, MSTN, CTCF, PSRC1, SRI, NCAM1, CAPNS1, YWHAB, EFNB2, DDX17, CDC45, FYN, TMSB4X, RALY, COL4A2, CEP295, HAPLN1, USE1, ARHGAP11A, RND3, CD82, HEY1, SEMA3C, TMEM131, HEBP1, CKAP2, CMC1, LSM8, GINS2, YWHAH, INPP4B, CD248, KMT2E, NCAPG, XPO4, NEXN, PNKD, TSPAN9, TPX2, KRT8, CNOT6L, DNMT3A, CEND1, CTNNB1, TXNL4A, TPGS1, PPIH, SELENOM, PITHD1, CLDN6, FTL, MFAP4, GOT2, PEA15, NCAPH, MEIS1, FBLIM1, SOD2, PTPRD, CRABP2, P3H2, DACT3, TTK, NANS, PLAAT3, FGF9, MOCS2, ZSWIM6, NGFR, MOSPD1, RTKN2, PRR5, RHOC, GINS1, LDHA, SRSF4, ANXA6, BCAS4, SMC4, CENPS, RESF1, NPM3, RAB1B, NEIL3, TUBB, MACF1, KLHL31, YBX3, MYL1, MCM6, IGDCC4, SERPINE2, ANXA2, DPCD, YWHAZ, RAD54L, CCDC80, TALDO1, CCNG2, DSP, TP53I11, CDK5RAP2, FITM1, HDAC7, BZW2, BPTF, COX20, RUNX1T1, KIF22, HAT1, HOXB8, SNRNP200, MIS18A, RNF150, FAP, CNTLN, GPI, ARPP21, ABI2, CKAP2L, MYOG, KIAA1217, KIF1B, ESD, CFL2, GRINA, BTG3, HOXC5, HOXC6, SH3GLB1, CXCL12, PCBP4, LDLRAD3, PLPP1, IQGAP3, TMEM9, EIF4EBP2
Column: 12915_2023_1519_MOESM4_ESM.xlsx-sheet1-Supplementary_Table_S3
Caption: were analyzed and clustered into five major categories of transcriptional gene clusters (Additional file **4**)  Additional file 4: Supplementary Table S3. The 1,700 top DEGs among 4 myogenic cell types were analyzed and clustered into five major categories of transcriptional gene clusters according to their expression changes. Related to Figure 3

Genes (104): TGIF1, BARX2, MYOD1, NKX6-2, PITX3, DLX6, EGR1, MYF5, TGIF2, NR1I3, LEF1, LMX1B, HOXC4, HNF1B, SNAI2, OLIG1, GLIS3, FOXD2, LHX1, SCRT1, POU1F1, ZNF75D, POU2F3, PRRX1, KLF2, FOXB1, PITX2, HOXD9, HOXC8, EGR3, MEF2D, HOXB4, MYOG, PKNOX2, HESX1, MEF2B, HOXB8, HOXA1, DBP, CDX1, NFATC2, MYF6, TEAD1, PAX7, ESR2, LIN54, POU2F2, NFATC4, PITX1, UNCX, ATF4, HIC2, TCF7, EGR2, VAX2, GBX2, ZNF384, PBX1, HOXB2, ONECUT2, NKX6-1, TEAD2, HOXA10, RUNX1, CREB3, EN1, HOXB6, KLF4, HLF, PBX2, PDX1, SNAI3, BARX1, ZEB1, HOXC10, FOXF2, FOXA2, IRF1, HOXA2, KLF5, ALX3, IRF3, CEBPA, CDX4, BACH2, GATA6, CDX2, SPI1, KLF10, FOXC1, ZNF652, HOXB3, PHOX2B, EMX2, IRF7, HOXD4, PAX3, JUNB, PLAG1, SNAI1, HOXA5, FOXC2, DLX5, PROP1
Column: 12915_2023_1519_MOESM9_ESM.csv--Supplementary_Table_S8
Caption: Table S7. We next correlated the motif enrichment with scRNA-seq TF expression (Additional file **9**)  Additional file 9: Supplementary Table S8. Expression of transcription factors associated with cell type-specific motif enrichment. Related to Figure 5

Genes (36): MYOG, MEF2C, FOSB, E2F1, EGR1, TAF7, HOXC9, MYC, YY1, TEAD4, SOX6, HDAC2, MYOD1, USF2, SREBF2, FOXO1, HOXB9, TCF12, EZH2, HOXA5, SMARCA4, CUX1, MAX, CTCF, RAD21, KDM5B, MEF2A, FOXP1, MAZ, FOS, FOXO3, ZMIZ1, BCLAF1, MYBL2, MEF2D, MEIS1
Column: 12915_2023_1519_MOESM10_ESM.tsv--TFs
Caption: activity in myoblasts; and MYOD1, MEF2C, MYOG, and SOX6 activity in myocytes (Additional file **10**)  Additional file 10: Supplementary Table S9. The top 10 regulons and respective target genes inferred by SCENIC. Related to Figure 5

Paper: PMC9893630
